Gene lists read by software from the paper's tables and supplementary files (Rummagene). Names were converted to human gene symbols, whatever the organism studied; row order is not kept.

Genes (94): RELN GPR88 EBF2 SNAPIN ADRA2A NOTCH4 SP4 DISC1 CHRNB2 DGCR2 GABRA3 BLOC1S1 CRHR2 DRD4 HTR6 CAMK2A NDE1 NRG1 CHRNB3 GRM3 GRIN2B GSK3B NOS1AP ZDHHC8 SLC1A2 GAD2 CRHR1 GABRB1 ESR1 CTNNA2 HTR2A PAFAH1B1 DRD3 HTR4 PPP3CC KCNH2 GRIK4 TH SLC6A4 YWHAE GRID2 GRM5 BDNF CHRNA4 HTR1A DRD2 DLG4 NEUROG1 GABRB2 TAAR6 CHRM1 MOG PRODH HTR2C GRM4 SLC18A1 HTR7 EEA1 NCAM1 AKT1 DTNBP1 SLC6A9 DAOA GRID1 DBH PPP1R1B COMT GAD1 CHRNA7 SLC6A3 GRIN2A DAO CACNG2 BLOC1S2 BLOC1S5 SLC1A7 ASPM SLC32A1 GRIN1 HTR1B ADORA2A DRD1 ERBB4 FEZ1 RGS4 NDEL1 GRK3 MAG SLC6A1 GRIK3 GRM1 GRIN3A GRM2 APOE
Column: pone.0029630.s001.xls-Table_S1-Gene_Name
Caption: included on the array and the specific details from our research is available in **Table S1**  Summary of all 1,536 SNPs present on the custom SNP array and association results for the European ancestry and African ancestry samples. Key: OR = odds ratio; Beta = beta statistic for quantitative association; P = empirical p value; Eur = results for the European ancestry sample; Afr = results for the African ancestry sample; MAF = minor allele frequency; H-W = Hardy-Weinberg p value; htSNP = haplotype tagging SNP (T = TAGGER SNP selection method; G = Gabriel SNP selection method); Coding = nonsynonymous or synonymous coding sequence variant; Prom = promoter variant; TFBS = transcription factor binding site variant; Association = SNP with prior evidence of association (see Supporting References); CEU = CEPH/Caucasian; YRI = Yoruban/African; JPT = Japanese; HCB = Chinese. *Y = yes.(XLS)  Click here for additional data file

Paper: PMC3258248
